Source: Rummagene, which extracts columns of genes from supplementary tables. Genes are given as human symbols even where the study used another organism, and not in the table's order.

Genes (8): AOX1 CCDC181 GABRE GSTP1 HAPLN3 KLF8 MOB3B SLC18A2
Column: srep40636.nxml--Gene
Caption: were detectable in AN tissue in at least one out of 32 patients analysed (**Table 2**)  Epigenetic cancer field effects in patient sample set analysed on 450 K arraysAOX1CCDC181GABREGSTP1HAPLN3KLF8MOB3BSLC18A2

Paper: PMC5233981
